Paper: PMC11532481
Source: Rummagene, which extracts columns of genes from supplementary tables. Genes are given as human symbols even where the study used another organism, and not in the table's order.

Column: main.nxml-Table_2-Genes
Genes (13): MUC2, GAPDH, SOD1, IL6, ANPEP, SI, NQO1, GPX1, MGAM, TJP1, HMOX1, TNF, IL10
